Paper: PMC5283831
Gene lists read by software from the paper's tables and supplementary files (Rummagene). Names were converted to human gene symbols, whatever the organism studied; row order is not kept.

Column: elife-21221-supp1.xlsx-Sup_file_1c-Unnamed_1
Caption: term analysis and identification of known SOX18 target genes such as Proxl and Vcaml (**Supplementary file 1a**)  (A) GO term analysis (PANTHER) on top 5 K SOX18 ChIP-seq peaks, reveals over-representation of biological processes, which are in agreement with known roles for SOX18 (e.g. blood vessel morphogenesis, angiogenesis, blood vessel development). (B) Summary of sequencing statistics, listing the sample with the number of the replicate (#n). Percentage of mapped reads is consistently high across all samples (>87%). Mapping was performed with STAR aligner (Dobin et al., 2013). (C) Summary of endothelial specific TF expression levels and summary of distance from peak to TSS analysis on DE SOX18oe vs. Sm4 genes. A subtraction of SOX18, or cJUN peaks from all TF peaks was performed to reduce overlap bias (column #2 and #3). Sm4 down regulated genes are significantly closer to SOX18 and c-JUN ChIP-seq peaks
Genes (8): SOX7, EZH2, TF, CTCF, MAX, SOX18, JUN, GATA2
